Paper: PMC13337491 (part 1 of 3)
Gene lists read by software from the paper's tables and supplementary files (Rummagene). Names were converted to human gene symbols, whatever the organism studied; row order is not kept.

Column: 41593_2026_2300_MOESM7_ESM.xlsx-5d_Anterior_horns_ALS_vs__HC-Unnamed_0; 41593_2026_2300_MOESM7_ESM.xlsx-5d_Anterior_horns_ALS_vs__HC-gene
Genes (1810): A2M, AAMP, ABAT, ABCA1, ABCA2, ABCB1, ABCG2, ABHD17B, ABI2, ABLIM3, ABR, ACAA1, ACADM, ACADVL, ACBD3, ACBD5, ACHE, ACO2, ACOT7, ACOX1, ACSBG1, ACSL6, ACTB, ACTG1, ACTN4, ACTR1A, ACTR3, ACYP2, ADAMTS1, ADAMTS9, ADAR, ADD1, ADD3, ADGRG1, ADI1, ADIRF, AEBP1, AFF4, AGAP1, AGFG1, AGPAT3, AGT, AGTPBP1, AHCYL1, AHCYL2, AHNAK, AHSA1, AIF1, AIF1L, AIFM3, AK1, AKAP11, AKAP12, AKAP6, AKAP9, AKR1B1, AKT1, AKT3, AKTIP, ALAD, ALCAM, ALDH1A1, ALDH2, ALDH6A1, ALDH9A1, ALDOC, ALKBH5, AMD1, AMER2, AMFR, AMOTL2, ANAPC11, ANAPC16, ANGPTL4, ANK2, ANK3, ANKFY1, ANKH, ANKHD1, ANKRD10, ANKRD11, ANKRD40, ANKS1B, ANLN, ANOS1, ANP32E, ANTXR1, ANXA11, ANXA2, ANXA5, ANXA6, ANXA7, AP2A1, APBB1, APC, APC2, API5, APLNR, APLP1, APLP2, APOC1, APOC2, APOD, APOE, APOL2, APOL6, APP, APPL1, APPL2, AQP1, AQP4, ARCN1, ARGLU1, ARHGAP12, ARHGAP21, ARHGAP23, ARHGAP29, ARHGAP35, ARHGDIA, ARHGDIB, ARHGDIG, ARHGEF10, ARHGEF2, ARHGEF4, ARHGEF6, ARID4B, ARIH1, ARL2, ARL6IP4, ARL6IP5, ARL8A, ARLN, ARMCX3, ARNT2, ARPC3, ARPC4, ARPC5, ARPC5L, ARPP19, ARRB1, ARRB2, ARRDC3, ARRDC4, ASAH1, ASH1L, ASPA, ASPH, ASPHD1, ASPNAT, ASRGL1, ASXL1, ATF4, ATG4C, ATN1, ATOX1, ATP11A, ATP1A2, ATP1A3, ATP1B1, ATP1B2, ATP2A2, ATP2B4, ATP2C1, ATP5F1A, ATP5F1B, ATP5F1D, ATP5F1E, ATP5IF1, ATP5MC2, ATP5ME, ATP5MG, ATP5PD, ATP6V0B, ATP6V0C, ATP6V0D1, ATP6V0E2, ATP6V1A, ATP6V1B2, ATP6V1D, ATP6V1E1, ATP6V1F, ATP6V1G2, ATP9A, ATRNL1, ATRX, ATXN10, ATXN2, ATXN7L3B, AURKAIP1, AZIN1, B2M, B3GAT1, BAALC, BACE1, BACH1, BAG1, BAG3, BAG6, BASP1, BAZ1B, BAZ2B, BBLN, BBS2, BCAN, BCL2L1, BCL2L13, BCL2L2, BEST1, BEX1, BEX3, BEX4, BHLHE40, BHLHE41, BIN1, BLOC1S1, BLTP2, BMERB1, BMP2K, BMPR2, BNIP2, BNIP3L, BOD1L1, BPNT2, BRD10, BRD2, BRD7, BRI3, BRSK1, BSCL2, BSDC1, BSG, BST2, BTBD1, BTG2, C11orf58, C11orf96, C12orf57, C14orf132, C1QA, C1QB, C1QC, C1R, C1S, C1orf122, C1orf198, C1orf21, C3, C6orf62, C9orf78, CA2, CAB39, CADM1, CADM2, CADM3, CADM4, CALCOCO2, CALD1, CALM2, CALM3, CALR, CALU, CAMK2G, CAMK2N1, CAMK2N2, CAMSAP2, CAND1, CANX, CAPG, CAPN2, CAPN3, CAPRIN1, CAPZA2, CAPZB, CARNS1, CASC3, CAST, CBFB, CBX3, CBX5, CCDC124, CCDC136, CCDC47, CCDC50, CCDC82, CCDC85B, CCDC88A, CCDC92, CCND2, CCNI, CCNL2, CCNY, CCPG1, CCSER2, CCT6A, CD14, CD163, CD44, CD47, CD63, CD68, CD74, CD81, CD9, CD99, CD99L2, CDC16, CDC37, CDC42BPA, CDC42SE1, CDC42SE2, CDC73, CDK2AP1, CDK5RAP3, CDKN1B, CDS2, CEBPD, CEND1, CENPB, CEP350, CERCAM, CFAP298, CFDP1, CFL1, CFL2, CFLAR, CHCHD2, CHD2, CHI3L1, CHLSN, CHMP1A, CHMP2A, CHMP3, CHMP4B, CHP1, CHPT1, CHTOP, CHURC1, CIRBP, CKAP5, CKB, CLASP2, CLCN3, CLDN11, CLDN5, CLDND1, CLIC4, CLINT1, CLIP1, CLIP2, CLIP4, CLSTN1, CLTA, CLTB, CLU, CMIP, CNBP, CNDP1, CNDP2, CNN3, CNOT8, CNP, CNPY3, CNTN1, CNTN2, COL4A2, COL4A5, COMT, COPA, COPE, COPRS, COPS2, COPS6, COPZ1, CORO1B, CORO1C, CORO2B, COTL1, COX11, COX14, COX4I1, COX6A1, COX6C, COX7A2, COX7A2L, COX7C, COX8A, COXFA4, CPE, CPEB4, CPLX1, CPLX2, CRABP1, CRBN, CREBL2, CREG1, CREM, CRTAP, CRYAB, CRYL1, CSDE1, CSF1R, CSNK1D, CSRP1, CST3, CSTF2T, CSTF3, CTDSP2, CTIF, CTNNA1, CTNND1, CTNND2, CTSB, CTSD, CTSZ, CTTN, CUTA, CUX1, CWC15, CXXC5, CYB5B, CYB5R3, CYBB, CYFIP1, CYSTM1, CYTH1, DAAM2, DAP3, DARS1, DAZAP2, DBI, DBNDD2, DBNL, DCAF7, DCAF8, DCAKD, DCLK1, DCLK2, DCN, DCTN1, DCTN2, DCTN3, DCTN4, DCTN6, DDAH1, DDAH2, DDHD2, DDIT4, DDR1, DDRGK1, DDX17, DDX24, DDX42, DDX5, DEK, DENND2B, DEPP1, DHCR24, DHRS7, DHX15, DHX36, DKK3, DLG1, DLG2, DNAJA2, DNAJA4, DNAJB2, DNAJC21, DNAJC5, DNAJC6, DNER, DNM2, DNM3, DOCK1, DOCK4, DOCK5, DOCK9, DPYSL2, DPYSL3, DRAP1, DST, DSTN, DTNA, DUSP1, DUSP22, DYM, DYNC1I1, DYNC1I2, DYNC1LI2, DYNLL2, DYNLRB1, DYNLT1, ECE1, ECH1, ECHS1, ECPAS, EDIL3, EDNRB, EEA1, EEF1A2, EEF1B2, EEF1G, EEF2, EFCAB14, EFEMP1, EFHD1, EGFL7, EGLN1, EHBP1L1, EHD1, EHD3, EHMT1, EID1, EIF1, EIF1B, EIF2AK1, EIF2S1, EIF3A, EIF3B, EIF4A1, EIF4A2, EIF4E3, EIF4EBP2, EIF4H, EIF5, EIF5B, ELAVL3, ELL2, ELOVL1, ELOVL5, ELOVL7, EMC10, EMC2, EMC4, EMC7, ENAH, ENG, ENHO, ENO1, ENO2, ENOPH1, ENPP2, ENPP4, ENSA, ENTREP1, EPAS1, EPB41L1, EPB41L2, EPB41L3, EPDR1, EPHX1, EPS15, ERBIN, ERC1, ERGIC3, ERMN, ESD, ESYT2, ETFB, ETNK1, ETNPPL, EVI2A, EVL, EXOC5, EXOC6B, EZR, F3, FABP3, FADS2, FAF1, FAIM2, FAM107A, FAM107B, FAM120A, FAM162A, FAM168A, FAM177A1, FAM181B, FAM199X, FAM219A, FAR1, FASN, FBXL3, FBXL5, FBXO2, FBXO44, FBXO7, FBXW2, FBXW4, FBXW7, FCER1G, FCGR3A, FDFT1, FEZ1, FEZ2, FGF1, FGF2, FGFR1, FGFR2, FGFR3, FIS1, FKBP5, FKBP8, FLOT1, FLOT2, FLT1, FMNL2, FN1, FN3K, FNBP1, FNIP1, FNTA, FNTB, FOS, FRA10AC1, FRYL, FTH1, FTL, FUBP3, FUT8, FXYD1, FXYD5, FXYD7, FYN, G3BP2, GABARAP, GABARAPL2, GABBR1, GABRG1, GADD45B, GADD45GIP1, GALNT15, GAP43, GAS7, GATD1, GATM, GCLC, GDAP1, GDE1, GDI1, GET1, GFAP, GGNBP2, GHITM, GIPC1, GIT1, GJA1, GLDN, GLRX, GLUD1, GLUL, GNAI1, GNAI2, GNAI3, GNAO1, GNAQ, GNB1, GNB2, GNB4, GNB5, GNG10, GNG3, GNG7, GNPTG, GNS, GOLGA2, GOLGA7, GOLIM4, GOLM1, GPATCH2L, GPBP1, GPC1, GPD2, GPM6A, GPM6B, GPNMB, GPR34, GPR37L1, GPRC5B, GPSM2, GPX4, GRAMD2B, GRB2, GRHPR, GRINA, GRK3, GRSF1, GSN, GSR, GSTK1, GSTM3, GSTP1, GTF2I, GUK1, H1-0, H1-10, H1-2, H3-3A, H3-3B, HABP4, HACD3, HADHA, HADHB, HAGH, HAMP, HAPLN2, HCLS1, HCN2, HDDC2, HDGF, HDGFL3, HDHD2, HECTD1, HEPACAM, HERC2, HIGD2A, HILPDA, HIPK1, HIPK2, HIPK3, HK1, HMBOX1, HMOX2, HNRNPA0, HNRNPA2B1, HNRNPA3, HNRNPC, HNRNPD, HNRNPDL, HNRNPF, HNRNPH3, HNRNPL, HNRNPU, HNRNPUL1, HNRNPUL2, HOMER3, HOOK3, HOPX, HP1BP3, HRAS, HS6ST1, HSD17B4, HSDL2, HSP90AA1, HSP90AB1, HSPA12A, HSPA1B, HSPA2, HSPA8, HSPB1, HSPB6, HSPB8, HSPD1, HSPE1, HTATSF1, HTRA1, HYOU1, ID3, ID4, IDH2, IDH3B, IDS, IFI16, IFI27, IFI30, IFI6, IFITM3, IFNGR1, IGFBP7, IK, IL13RA1, ILF3, IMMT, INF2, INPP5F, IPO13, IRAG1, ISCU, ITCH, ITFG1, ITGAV, ITGB1, ITGB4, ITGB8, ITM2A, ITM2B, ITM2C, ITPK1, ITPKB, ITPR2, ITPRID2, JAM2, JAM3, JUN, JUND, KAT2B, KATNAL1, KCNJ10, KCNJ16, KCTD12, KCTD2, KCTD3, KDM5C, KDSR, KIAA0930, KIDINS220, KIF1A, KIF1B, KIF1C, KIF21A, KIF3A, KIF5A, KIF5B, KIF5C, KIFAP3, KLC1, KLHDC2, KLHL2, KLHL24, KLHL5, KLK6, KMT2C, KMT2E, KMT5B, KPNA4, KTN1, KXD1, LAMP1, LAMP2, LAMTOR1, LAMTOR4, LANCL1, LAP3, LAPTM4A, LAPTM4B, LAPTM5, LARP4, LARP7, LASP1, LCP1, LDHB, LENG8, LGALS1, LGALS3BP, LGI3, LIFR, LIMCH1, LIMK1, LIN7C, LIPA, LITAF, LLGL1, LMAN1, LMBRD1, LMNA, LMO2, LMTK1, LONP2, LPAR1, LRIG1, LRP1, LRP4, LRPAP1, LRPPRC, LSAMP, LSM4, LTA4H, LTAP1, LTBP3, LUC7L, LUC7L2, LUC7L3, LZIC, M6PR, MACF1, MAF, MAF1, MAGED2, MAGEH1, MAL, MAN2A1, MAOB, MAP1A, MAP1B, MAP1LC3A, MAP1LC3B, MAP2, MAP2K2, MAP2K4, MAP4, MAP4K4, MAP7, MAP7D1, MAPK1, MAPK10, MAPK3, MAPK4, MAPK8IP1, MAPK8IP3, MAPRE1, MAPRE2, MAPRE3, MAPT, MARCKS, MARCKSL1, MAT2A, MAT2B, MBD2, MBNL2, MBOAT2, MBP, MCCC1, MCF2L, MCL1, MCRIP1, MDH1, MDM4, MEGF9, METRN, METTL26, METTL9, MFF, MGST1, MGST3, MICOS10, MID1IP1, MIF, MIGA1, MINK1, MLC1, MLF2, MLLT11, MOBP, MOCS2, MOG, MORC3, MORF4L1, MPC1, MPHOSPH8, MPP1, MPRIP, MPV17, MRAS, MRFAP1, MRFAP1L1, MSI2, MSN, MSRB2, MT1E, MT1X, MT2A, MT3, MTCH1, MTCL3, MTDH, MTLN, MTMR10, MTMR3, MTSS2, MTURN, MTUS1, MVB12B, MXI1, MXRA7, MYEF2, MYH10, MYH14, MYH9, MYL6, MYL6B, MYLK, MYO10, MYO6, MYRF, N4BP2L2, NAA38, NACC2, NADK2, NAP1L4, NAP1L5, NAPB, NAPG, NARS1, NCAM1, NCAN, NCBP2, NCDN, NCKAP1, NCOA7, NCOR2, NCS1, NDFIP1, NDRG1, NDRG2, NDRG3, NDRG4, NDUFA1, NDUFA10, NDUFA2, NDUFA3, NDUFA8, NDUFAB1, NDUFAF8, NDUFB10, NDUFB11, NDUFB2, NDUFB5, NDUFB6, NDUFB7, NDUFB8, NDUFB9, NDUFC1, NDUFC2, NDUFS1, NDUFS2, NDUFS4, NDUFS5, NDUFS6, NDUFS7, NDUFV1, NDUFV2, NEBL, NEFH, NEFL, NEFM, NEK6, NEK7, NELFCD, NENF, NES, NFASC, NFE2L1, NFIA, NFIC, NFIX, NGRN, NHERF2, NHP2, NICOL1, NIPSNAP2, NKX6-2, NME2, NOVA1, NPC1, NPC2, NPDC1, NPEPPS, NPL, NPLOC4, NPTN, NR3C1, NRBP2, NRCAM, NRDC, NRXN1, NSF, NSG1, NSMCE1, NSMF, NTRK2, NUCB1, NUCKS1, NUCLEOLIN, NUDC, NUDT16, NUDT21, NUDT3, NUMA1, NUPR1, NUTF2, OAZ1, OAZ2, OCIAD1, OGA, OGFRL1, OLFM1, OLIG1, OMG, OPA1, OPTN, OS9, OSBPL8, OSTF1, OTUD7B, P4HA1, PA2G4, PACSIN1, PADI2, PAFAH1B1, PAFAH1B2, PAIP2B, PALM, PAM, PAPSS1, PAQR6, PAQR8, PBXIP1, PCBP4, PCCA, PCDH9, PCDHGC3, PCM1, PCMT1, PCMTD2, PCSK1N, PCSK6, PDCD4, PDE8A, PDHA1, PDK4, PDXK, PDZD8, PEA15, PEBP1, PECAM1, PEG3, PEX5L, PFDN2, PFDN5, PFKFB3, PFKM, PFKP, PFN1, PFN2, PGAM1, PGM1, PGPEP1, PGRMC1, PHACTR3, PHC2, PHF10, PHGDH, PHKB, PHLDB1, PHPT1, PHYHIPL, PICALM, PIK3R1, PIK3R3, PIN1, PINK1, PIP4K2A, PIP4K2B, PITHD1, PITPNA, PITPNB, PITPNC1, PJA2, PKM, PKP4, PLA2G12A, PLAAT3, PLAAT4, PLCL1, PLD3, PLEC, PLEKHB1, PLEKHB2, PLEKHH1, PLEKHO1, PLLP, PLP1, PLPP1, PLPP3, PLRG1, PLSCR4, PLTP, PLXDC2, PLXNB2, PLXND1, PMP2, PMP22, PMPCB, PMVK, PNISR, PNMA1, PNMA2, PNN, PNRC1, PNRC2, PODXL, POGK, POLR2A, POLR2E, POLR2I, POLR2K, POLR2L, POLR3H, PON2, POU3F3, PPDPF, PPFIBP1, PPIB, PPIF, PPIG, PPM1A, PPM1B, PPP1CB, PPP1R12B, PPP1R14A, PPP1R7, PPP1R8, PPP1R9B, PPP2CB, PPP2R2B, PPP2R2C, PPP3CA, PPP3CB, PPP3R1, PPP6C, PPT1, PRAF2, PRDM2, PRDX1, PRDX2, PRDX5, PREPL, PREX1, PREX2, PRKACA, PRKACB, PRKAR1A, PRKAR1B, PRKCA, PRKCZ, PRMT2, PRNP, PRPF40A, PRPF6, PRRC2B, PRRG1, PRUNE2, PRXL2A, PSAP, PSAT1, PSD2, PSD3, PSEN1, PSMA7, PSMB1, PSMB5, PSMC5, PSMD10, PSMD13, PSMD7, PSMD9, PSME1, PTGDS, PTN, PTOV1, PTPA, PTPN12, PTPRA, PTPRD, PTPRS, PTPRZ1, PTTG1IP, PURA, PVALB, PXK, PYCR2, PYGB, PYURF, QDPR, QKI, RAB10, RAB11B, RAB11FIP4, RAB12, RAB13, RAB14, RAB18, RAB1B, RAB21, RAB2A, RAB3A, RAB3GAP1, RAB3IP, RAB4A, RAB5B, RAB5C, RAB6A, RAB6B, RAB7A, RABAC1, RABEP1, RABGAP1L, RABL6, RAC1, RACK1, RAMP1, RANBP9, RANGAP1, RAP1A, RAP1GDS1, RAP2A, RAPGEF5, RASD1, RASL12, RASSF2, RASSF4, RB1CC1, RBM17, RBM3, RBM33, RBM5, RBM6, RBX1, RCAN2, REEP2, REEP3, REEP5, RELL1, RERE, REXO2, RFFL, RFTN2, RGCC, RGL1, RGMA, RGS1, RGS5, RHBDD2, RHOA, RHOB, RHOBTB3, RHOC, RHOG, RHOU, RMND5A, RNASE1, RND2, RNF103, RNF11, RNF13, RNF130, RNF141, RNF146, RNF157, RNF181, RNF187, RNF19A, RNF220, RNF40, RNF7, RNH1, RO60, RPRD1A, RRBP1, RSRC2, RSRP1, RTCB, RTF1, RTF2, RTKN, RTL8C, RTN1, RTN3, RTN4, RUFY2, RUFY3, RXRA, S100A1, S100A10, S100A11, S100A13, S100A16, S100A6, S100A8, S100A9, S100B, S1PR1, SACM1L, SAFB, SAFB2, SAMD4A, SAP18, SAP30, SAR1B, SARAF, SAT1, SAT2, SCAF11, SCAMP4, SCAMP5, SCARA3, SCARB2, SCCPDH, SCD, SCD5, SCG2, SCG3, SCIN, SCN1B, SCP2, SCRN1, SDC3, SDC4, SDCCAG8, SDF4, SDHA, SDHB, SDR39U1, SEC11A, SEC11C, SEC14L1, SEC31A, SEC62, SECISBP2L, SEL1L, SELENOF, SELENOH, SELENOK, SELENOM, SELENOP, SELENOT, SELENOW, SEMA3B, SEMA4D, SENP6, SEPTIN11, SEPTIN2, SEPTIN4, SEPTIN8, SERF2, SERINC1, SERINC3, SERP1, SERPINA1, SERPINA3, SERPINB1, SERPINB6, SERPINE2, SERPING1, SESTD1, SETD3, SETD5, SETD7, SGCB, SGK1, SH3BGRL, SH3BGRL3, SH3BP5, SH3GL3, SH3GLB1, SH3GLB2, SH3PXD2A, SHTN1, SIK3, SIRPA, SIRT2, SLAIN1, SLC12A2, SLC16A1, SLC1A2, SLC1A3, SLC20A2, SLC22A17, SLC23A2, SLC25A23, SLC25A4, SLC25A6, SLC2A1, SLC30A1, SLC30A9, SLC38A1, SLC38A2, SLC3A2, SLC44A1, SLC44A2, SLC4A4, SLC6A1, SLC6A11, SLC7A1, SLC7A5, SLC8A1, SLC9D1, SLCO1A2, SLCO2B1, SLK, SLTM, SLU7, SMAD2, SMAP2, SMARCA2, SMARCA5, SMARCC1, SMARCC2, SMDT1, SMIM14, SMIM29, SMIM7, SMOX, SNAP25, SNCA, SNCB, SNCG, SNF8, SNN, SNORC, SNRNP200, SNRNP25, SNU13, SNX1, SNX10, SNX17, SNX27, SNX6, SOCS4, SOD1, SOD2, SORBS1, SORL1, SORT1, SOX2, SPAG16, SPAG7, SPAG9, SPARC, SPARCL1, SPART, SPATS2L, SPCS1, SPECC1, SPECC1L, SPEN, SPG7, SPI1, SPIN1, SPIRE1, SPOCK1, SPOCK2, SPP1, SPRYD3, SPTAN1, SPTBN1, SPTLC2, SPTSSA, SQSTM1, SRGN, SRI, SRP54, SRP9, SRPK2, SRPRA, SRSF2, SRSF4, SRSF5, SSR2, ST6GAL1, STAG1, STAG2, STAMBP, STARD3NL, STAT2, STAT3, STAU1, STAU2, STK24, STK38L, STK39, STMN2, STMN3, STMN4, STOM, STON1, STRAP, STRN, STT3A, STT3B, STUB1, STX12, STX16, STX1B, STX4, STX6, STX7, STXBP1, STXBP3, STXBP6, SUGT1, SUMO2, SUMO3, SUN2, SV2C, SWAP70, SYF2, SYNE1, SYNGR2, SYNJ2, SYNM, SYP, SYT11, TACC1, TAF10, TAF7, TAGLN, TAGLN2, TAGLN3, TALDO1, TAOK1, TAPBP, TAX1BP1, TAX1BP3, TBC1D14, TBC1D5, TBC1D9B, TBCB, TBL1XR1, TCEAL2, TCEAL3, TCEAL4, TCEAL8, TCF25, TCFL5, TERF2IP, TF, TFRC, TGFBR1, TGFBR2, TGOLN2, THRA, THY1, TIMM8B, TIMP1, TIMP2, TIMP3, TJP1, TLE5, TLK1, TM4SF1, TM9SF2, TM9SF3, TMBIM1, TMCO1, TMED4, TMED7, TMEFF1, TMEFF2, TMEM106B, TMEM144, TMEM14C, TMEM176B, TMEM184B, TMEM219, TMEM50A, TMEM59, TMEM59L, TMEM63A, TMOD2, TMSB10, TMSB4X, TMT1A, TMX2, TMX4, TNFRSF1A, TNIK, TNR, TOLLIP, TOM1L2, TOMM20, TOMM7, TP53BP2, TP53INP2, TPD52, TPD52L2, TPGS2, TPM1, TPM2, TPM4, TPP1, TPPP, TPPP3, TPRG1L, TPST1, TRAK2, TRAPPC3, TRAPPC5, TREM2, TRIM2, TRIM41, TRIM44, TRIM8, TRIP12, TRIR, TRPM3, TSC22D1, TSC22D3, TSC22D4, TSPAN3, TSPAN7, TSPO, TSPYL1, TSPYL2, TSR2, TTC3, TTLL7, TTYH1, TUBA4A, TUBB2B, TUFM, TXNIP, TXNL1, TXNL4A, TXNRD1, TYROBP, UBA52, UBB, UBC, UBE2D3, UBE2E3, UBE2I, UBL3, UBL5, UBLCP1, UBXN1, UBXN4, UBXN6, UCHL1, UFC1, UGT8, UHMK1, UQCR10, UQCR11, UQCRB, UQCRC1, URI1, UROD, USF2, USP22, USP32, USP33, USP34, USP47, USP54, USP9X, UTRN, VAMP1, VAMP2, VAMP3, VAPA, VASH1, VAT1, VAT1L, VCAN, VEGFB, VIM, VPS13C, VPS4A, VSNL1, VTI1B, VWA1, VWF, WARS1, WASF2, WASF3, WASHC4, WBP2, WDFY3, WDR26, WDR82, WDR83OS, WLS, WNK1, WSB1, WSB2, WWOX, WWTR1, YBX1, YBX3, YES1, YKT6, YPEL3, YPEL5, YTHDC1, YWHAE, YWHAG, YWHAH, YWHAQ, YWHAZ, ZBTB47, ZC3H13, ZC3H15, ZCCHC17, ZCCHC24, ZCRB1, ZDHHC17, ZDHHC20, ZEB2, ZFAND3, ZFP36, ZFP36L1, ZFP36L2, ZFP91, ZFYVE21, ZHX1, ZKSCAN1, ZMAT2, ZMYM2, ZMYND11, ZNF106, ZNF24, ZNF358, ZNF385A, ZNF428, ZNF483, ZNF644, ZNF664, ZNHIT6, ZSCAN18, ZYX
